Paper: PMC12047250
Gene lists read by software from the paper's tables and supplementary files (Rummagene). Names were converted to human gene symbols, whatever the organism studied; row order is not kept.

Column: 798.nxml-Table_2-Gene
Genes (9): CNOT10, FOXD4, FOXH1, IFT88, MIB2, RBBP4, TGIF1, TRIM28, TWIST1

Column: 798.nxml-Table_3-Gene_s
Genes (9): BNIP1, C1QTNF3, HNRNPC, KCNMA1, NKX2-6, PDE8A, PFKFB4, RMND5A, ZNF266
